Paper: PMC2263065
Gene lists read by software from the paper's tables and supplementary files (Rummagene). Names were converted to human gene symbols, whatever the organism studied; row order is not kept.

Column: 1471-2164-8-466-S4.xls-primers_annotation-Gel_fig_S1
Caption: and SG sporozoites were isolated from A. gambiae mosquitoes infected with P. berghei at d1**4**  Additional file 4Primers used for annotation and qPCR. Sheet1: List of primers used for annotation and results of RT-PCR analysis. Some PCR fragments have been sequenced and their sequences submitted to EMBL database (accession numbers are indicated in columns L and M). Column "E" refers to the gel in Additional file 3  Click here for file
Genes (8): BAG6, C6orf47, CLIC1, GPANK1, MSH5, PPT2, PRB3, WHR1
